Paper: PMC10192302
Source: Rummagene, which extracts columns of genes from supplementary tables. Genes are given as human symbols even where the study used another organism, and not in the table's order.

Column: JEM_20221604_TableS1.docx-0-CyTOF_B_cell_Antibody_Panel_1
Caption: to deeply phenotype the B cell compartment using an in-depth B cell–focused antibody panel (**Table S1**)  shows CyTOF antibody panel  Click here for additional data file
Genes (25): CCR4 CD19 CD22 CD24 CD27 CD274 CD36 CD38 CD4 CD40 CD5 CD69 CD72 CD80 CD86 CD8A CR2 CXCR3 CXCR5 FAS FCER2 MME PTPRC SDC1 TFRC
